Gene lists read by software from the paper's tables and supplementary files (Rummagene). Names were converted to human gene symbols, whatever the organism studied; row order is not kept.

Genes (5): CD36, FABP3, FAS, PPARG, SREBF1
Column: etm-11-04-1279.nxml--Gene_name
Caption: Scientific, Inc., as previously described (16). Primers used for RT-qPCR analysis are presented in **Table I**  Primer sequences for the reverse transcription-quantitative polymerase chain reaction14–3–3γSREBP1PPARGCD36ACCFASFABP3β-actin

Paper: PMC4812431
